Gene lists read by software from the paper's tables and supplementary files (Rummagene). Names were converted to human gene symbols, whatever the organism studied; row order is not kept.

Genes (7): GSDMB, IL4, ADRB2, IL13, ICAM1, IL4R, STAT6
Column: 12890_2021_1484_MOESM1_ESM.docx-0-Table_S1_The_information_of_selected_single_nucleotide_polymorphisms_1; 12890_2021_1484_MOESM1_ESM.docx-3-Table_S4_Selected_inflammation-related_SNPs_and_minor_allele_frequencies_in_study_population
Caption: Eventually, eight SNPs were selected (information on the SNPs were shown in Additional file **1**)  Additional file 1. Supplemental Tables and Figure of household mold exposure interacts with inflammation-related genetic variants on childhood asthma

Paper: PMC8019181
